Paper: PMC11272607
Source: Rummagene, which extracts columns of genes from supplementary tables. Genes are given as human symbols even where the study used another organism, and not in the table's order.

Column: JCMM-28-e18552-s001.docx-0-
Genes (5): FGL2, CD93, CXCR2, HK3, S100A9
